Paper: PMC10666462
Source: Rummagene, which extracts columns of genes from supplementary tables. Genes are given as human symbols even where the study used another organism, and not in the table's order.

Column: 12943_2023_Article_1895.nxml--Substrate
Caption: expressed in breast cancer tissues and positively correlate with tumor progression and poor prognosis [4**2**]  Direct CDK5 substrates in various cancer typesFAKPPARγADD1TalinPIPKIγ90FOXO1ARSTAT3p21CIPTalin 1 (Talin)RbEZH2ERK5CRMP-2PIKE-ATRIM59CortactinACSS2DRP1TPX2HIF-1αPRMT1VEGFR2CAP1DLC-1VimentinNOXA
Genes (16): ACSS2, ADD1, AR, CAP1, DLEC1, DPYSL2, EZH2, FOXO1, KDR, MAPK7, PMAIP1, PRMT1, PTK2, STAT3, TPX2, TRIM59
